Paper: PMC7300249
Gene lists read by software from the paper's tables and supplementary files (Rummagene). Names were converted to human gene symbols, whatever the organism studied; row order is not kept.

Column: fgene-11-00473.nxml--Gene
Caption: were diagnosed by WES (Table 1) and 10 (16.7%) individuals were diagnosed by CNV-seq (**Table 2**)  Patients with pathogenic and likely pathogenic variants identified by whole exome sequencingSMARCA2RNU4ATACPPP2R5DELNDPH1SLC22A5MED12CHAF1ACOL1A1NSD1KAT6BMID1FGFR2ACAN SETD5FBN1ATRXANKRD11PIK3CASOX9CREBBP
Genes (18): ANKRD11, ATRX, CHAF1A, COL1A1, CREBBP, DPH1, ELN, FBN1, FGFR2, KAT6B, MED12, MID1, NSD1, PIK3CA, PPP2R5D, SLC22A5, SMARCA2, SOX9
